Paper: PMC5231319
Gene lists read by software from the paper's tables and supplementary files (Rummagene). Names were converted to human gene symbols, whatever the organism studied; row order is not kept.

Column: mmc2.xlsx-Sheet1-Gene_Symbol_H_Sapiens
Caption: Supplementary Information
Genes (49): TUBA4A, OPRL1, ATP6V0C, SEMA6A, WLS, INTS3, NAP1L1, DHX33, MYH9, UBE2E1, RPSA, CD151, TNRC6C, MCMBP, BSG, ELOVL5, SLC52A3, UPF1, PTPRF, RPL7A, NECTIN1, PPIG, MEX3D, NECTIN3, MBTD1, CALR, CDK17, ZNF207, TTF2, BPTF, CANX, AFF1, ARID1A, NRBP1, ELL, TPR, LYZL2, VIM, UBR5, YIPF3, EVPL, ACTB, CXCL2, KCMF1, MME, YWHAE, CDH13, CHRNA4, RPS24

Column: mmc2.xlsx-Sheet1-Gene_Symbol_G_gallus
Caption: Supplementary Information
Genes (48): ZNF207, TNRC6C, MT-ATP8, CDH13, WLS, AFF1, OPRL1, NXN, ACTB, CKS1B, HEATR5B, NECTIN3, YWHAE, NOP56, CALR, ARID1A, PTPRF, MYH9, UBXN2B, STK10, ELL, TPR, INO80B, VIM, UPF1, NAP1L1, NRBP1, WDR44, ELOVL5, YIPF3, DSTN, ST13, CHRNA4, CD151, TTF2, NASP, CXCL2, SLC52A3, CDK17, RPS24, DHX33, PPIG, BSG, SEMA6A, CANX, TRIM29, FBXO5, FBLN2
